Paper: PMC5940770 (part 34 of 49)
Gene lists read by software from the paper's tables and supplementary files (Rummagene). Names were converted to human gene symbols, whatever the organism studied; row order is not kept.

Column: 41598_2018_25357_MOESM4_ESM.xlsx-Pathway_database-Unnamed_379
Caption: we queried the induced DE genes in the MSigDB database32. Nine of the top 1**5**  Supplementary table 5
Genes (83): PARP4 KDELR2 SLC16A6 PAX2 PLPP2 LRP5 FBXL4 PSMD9 ZNF148 TNFRSF11A COPG1 NPR2 TCF25 SECTM1 TAX1BP1 PRDM4 FOXC1 RAC2 TLN1 GRIN2C FGFR3 PHF12 MAPRE1 RPS16 TBX21 STK3 ITGB1BP2 NFX1 SIK1 NRL ELP1 NDE1 SNAPIN FUT4 PRPF8 NCOR1 HDAC10 FXYD3 YWHAH MAPK8IP1 IFNGR1 STAG2 MED17 NKX2-6 SIRT1 TRPC4 REST GPR65 MRTFB TAS1R3 OR9I1 GTF2H1 GPR45 GRM4 OPN1MW2 FUT9 TBXA2R NKRF MPO ITGAE CHRND PIGG SLC7A1 PPARGC1A GTF2F1 LTB SMUG1 DLD POLR3C TBX3 RPL29 MC5R DKK1 LAT2 ERF TARBP2 TEP1 POLL FLOT1 WNT1 OR1L3 CDK6 DDAH2

Column: 41598_2018_25357_MOESM4_ESM.xlsx-Pathway_database-Unnamed_380
Caption: we queried the induced DE genes in the MSigDB database32. Nine of the top 1**5**  Supplementary table 5
Genes (82): WNT8B PAX3 GTF2H1 TARDBP KHDRBS1 NKX2-5 SLC16A7 TERT SLC7A10 FOXC2 NFYA TRH TNF RPL3 ITM2B PRDX1 NPR3 IFNGR2 DLG1 LTBP4 FLT1 OR1L4 FYB1 TAS2R1 NRP1 FBXL6 CHRNE NDUFA13 RPS17 LCP2 CDKN1B OR9K2 SIRT2 TBX22 STAG3 NEB SNAPC4 TCF3 PHF21A MCHR1 IKBKG GRM5 SNCAIP POLQ MAPK8IP3 ITGAM STK4 MED21 RACGAP1 ZPR1 ADGRV1 PIGH MAPT DDR2 PCMT1 TBX3 DLG4 GRM1 RFX3 HDAC2 ERG PSME1 TNFSF10 POLR3G LTA OPN1SW SIK2 TBX5 PSEN1 MXD4 SEMA3A FZD10 COPG2 FUT5 ADGRG1 KMT2A PPARA TRPC5 NKX6-1 ZNF354A GTF2H4 FGFR4

Column: 41598_2018_25357_MOESM4_ESM.xlsx-Pathway_database-Unnamed_381
Caption: we queried the induced DE genes in the MSigDB database32. Nine of the top 1**5**  Supplementary table 5
Genes (82): TNFSF18 MAST2 DLGAP5 MCL1 COPZ1 TRPM1 SEMA3E TESK1 RPL30 TRHR DDX54 GTF3C1 IL12A NFYB PAX6 MCM3AP SLC16A8 CHRNG MXI1 IKBKB SUN2 ADGRV1 RPS18 FIS1 FLT3 NEDD9 OPN3 DLG2 NLK PCNP TBX5 SIK3 HDAC4 NPY JAG2 RGMB PSEN2 TAS2R10 OR9Q1 SIRT4 FZD2 TBX3 PRG4 CDKN1C PQBP1 KIF13B PIGK ITGAX GRM6 GRM2 NEUROD2 LEFTY1 LTB ZNF274 YWHAG TAF8 PSME2 ERN1 RAD51B TBP SP100 FOXE1 TREM2 SLC7A11 NME2 PHF5A NRP2 PPP1R15A MLLT1 MED6 PPARG GREM1 GTF2H4 FBXO11 SOD1 LYN CRIPTO FUT6 POU2F1 FZR1 TCF4 OR1L6

Column: 41598_2018_25357_MOESM4_ESM.xlsx-Pathway_database-Unnamed_382
Caption: we queried the induced DE genes in the MSigDB database32. Nine of the top 1**5**  Supplementary table 5
Genes (80): GRM7 FUT7 NLRP12 MIA3 RPL31 YWHAH TCF7 ERN2 CRIPTO IKBKE SPHK1 PCDH15 TBX5 NRTN NEFL MYC IL12B NNAT TGFB1 MDFI OR9Q2 DEDD2 GAD1 OR1L8 GTF3C2 PIGO LEFTY2 SP140 PPARGC1A TNFSF8 SLC7A2 TBX10 TESK2 PRKD1 SIRT1 MAFA POU2F3 PTBP1 TAOK2 SLC17A1 NPY2R DMD FOXE3 JAK2 MCM7 PRDM1 CHST7 NFYC SYCP1 ZNF281 FZD3 KIF1A GRIK1 TRPM2 PRDX2 MLLT6 PIR HDAC5 FLT4 GREM1 PSME4 DMBT1 RIPPLY1 TAS2R13 SEMA3F NEUROG1 TSHB LTBR ITGB3 SIRT5 RAD51C CDKN2A FLOT1 PCSK5 OPN4 TRIO GTF3C1 FBXO2 CORIN GRM3

Column: 41598_2018_25357_MOESM4_ESM.xlsx-Pathway_database-Unnamed_383
Caption: we queried the induced DE genes in the MSigDB database32. Nine of the top 1**5**  Supplementary table 5
Genes (80): ZBTB16 MYO16 OPN5 PTF1A SLC25A1 FUT8 MAML1 NLRP3 FLVCR1 SLC17A2 HDAC8 TAS2R14 SEMG1 TGFB1 PDC TSHR PCSK9 GSS FZD5 ERO1A FLT1 IL13RA1 TCEAL1 SPI1 OR1M1 PCDHB10 NFAM1 RAF1 TRPM5 GRM8 MFN2 PRM1 NKRF MDFI RPL34 DEFB1 RNF14 DMD PRDX5 TBX19 CDKN2B PSMF1 PIGS NOAZFP GTF3C3 GRIK1 PRKRA ITGB4 TRPC3 DNER FBXO22 MDFIC GTF3C2 NRXN1 SIRT2 LYN KIF1B TGFB2 PPARGC1B MIB2 TCF7L2 SYCP2 COX15 NOTCH1 TGFA TAX1BP1 PITX2 TNFSF9 NEFM CIB1 SPTBN1 IKBKG GRM4 SLC7A3 JARID2 POU4F1 GAL3ST1 MMS19 FOXF1 LEPR

Column: 41598_2018_25357_MOESM4_ESM.xlsx-Pathway_database-Unnamed_384
Caption: we queried the induced DE genes in the MSigDB database32. Nine of the top 1**5**  Supplementary table 5
Genes (81): FUT9 GSC2 PRDX6 GRM5 FOXF2 GALNT1 SIRT3 MAML2 PTEN CDKN2C LGR5 RAP1A COX18 TIA1 MDFIC IFNLR1 SLC17A3 PTGER3 POU4F2 FOLH1 DEFB4A NME1 TRPC4 NKX2-5 PLAGL1 ELOC FBXO3 GTF3C3 MED1 KIF1C HELLS TOLLIP PPM1L SPTBN4 MNAT1 NRXN3 TGFB2 RPS19 NR1D1 PRM2 TCFL5 IL18 DMGDH FLT3 PDE1C ESR2 OPRD1 PDF RNF4 SYCP3 TBX3 PIGT MYO18A DRD1 PCDHB11 RPL35 SRI ZNF346 MIER1 UTS2 TGFBR1 FZD6 MALT1 TRPV1 SEMG2 GTF3C4 NFAT5 CKAP4 TAS2R16 JRKL NEK11 SLC75A1 ITGB6 SLC25A15 GRPR ZIC1 GSTM3 THAP12 NOTCH2 SLC7A5 OR1N1

Column: 41598_2018_25357_MOESM4_ESM.xlsx-Pathway_database-Unnamed_385
Caption: we queried the induced DE genes in the MSigDB database32. Nine of the top 1**5**  Supplementary table 5
Genes (81): POU5F1 GSS DRD2 GUCY2D NLRC3 STC1 MIPEP NTNG1 OPRK1 DMXL2 MYO18A GRM6 PTF1A PCDHB13 PMF1 MDM2 FBXO6 TRH MAML3 TEAD4 PTPN6 TRPC5 TBX5 FYB1 NME2 PIGU MNT SLC17A4 NEK2 NFATC1 MRTFB CDKN2D SLC7A6 PRKCG ITGB7 TGFBR2 GTF3C4 DEK FOXJ1 FOLR1 IL1A NOTCH4 PRKACA COX6B2 SERPINA1 TRPV2 GTF3C5 RPL37 MED12 TIA1 RORB SLC25A4 OR1N2 NR1I3 UTS2B TAS2R3 SYNE1 GABBR1 PTGES3 PDPK1 FLT4 PRL MAML1 ZIC2 GSTP1 NAIP TCEAL1 IFNL1 SIRT4 ANOS1 ZNF350 HEXIM1 KIF20A CKLF GALNT2 ESRRG ELOA SRP68 RAP1B LHCGR PPP1CA

Column: 41598_2018_25357_MOESM4_ESM.xlsx-Pathway_database-Unnamed_386
Caption: we queried the induced DE genes in the MSigDB database32. Nine of the top 1**5**  Supplementary table 5
Genes (82): THAP12 FOXL2 IL1B TCF12 ZNF43 POLR1C DNAJA3 SYNE2 FBXO7 SLC7A7 GTF3C6 KALRN MMS19 SMARCA5 ETV1 STX12 TAS2R4 TCFL5 CDO1 NPHP3 KIF3B LIFR NBN GTF3C5 POU6F2 SIRT5 OPRL1 CR1 NF2 GABBR2 DRD3 UTS2R NME5 MAP2K3 LARGE2 RPS2 HEXIM2 RPL6 MNX1 MAML2 IL6R PRKACB NLRP12 ITGB8 PRMT5 ELOC SERPINA5 MDM4 TRPC6 NTNG2 MYO18A PCDHB14 FZR1 GRM7 CLCA1 SLC17A5 PIGV NR2C1 THG1L PUF60 TIAL1 GSTM3 TRHDE OR1Q1 RAPGEF3 PPP1CB TFAM GALNT6 MON2 TRPV5 ZNF384 FLVCR1 SRSF10 PTPRC NFATC2 PGGT1B FPR1 PTTG1 DERL1 MED13 RPL38 GUCY2F

Column: 41598_2018_25357_MOESM4_ESM.xlsx-Pathway_database-Unnamed_387
Caption: we queried the induced DE genes in the MSigDB database32. Nine of the top 1**5**  Supplementary table 5
Genes (80): GTF3C6 NFATC3 GUCY2D TFAP2A GYPB GYPC POLR1E TAOK1 CEL OR1S1 IL1R1 SIRT6 OPRM1 PPARD NOL3 MRC1 PRKACG RPS6KA4 TCF15 PCDHB16 GALNT7 NHP2 TSHB IVNS1ABP TIAL1 RPS20 NPPB MRPL12 NR2E1 CRHR1 FBXW2 FOXN1 MECP2 PHB1 DRD4 TAS2R43 GRM8 CRIPTO DNAJB11 ETV7 MNAT1 TIE1 NLRP3 ZNF506 MAP3K13 INCENP PRNP SLC7A8 DERL2 PIGY SLC18A2 SMARCC1 TLR2 PURA GSTP1 GABRA1 KAT6A SRSF12 TRPC7 SERPINA7 MED14 SYN3 RAPGEF4 PPP1CC HIC1 ELOB GAA NUAK2 TRPV6 LILRA1 NCK2 RPL39 PVR PROK2 CLCA2 KIF4A FPR2 FOLH1 VIP MAML3

Column: 41598_2018_25357_MOESM4_ESM.xlsx-Pathway_database-Unnamed_388
Caption: we queried the induced DE genes in the MSigDB database32. Nine of the top 1**5**  Supplementary table 5
Genes (80): RPL3L MSR1 FOLR1 HAND1 TJP2 TFAP2B HELZ2 SRSF2 SMG1 KIF5A CRHR2 MRPL12 GRPR MAP2K3 MAPRE1 IL1R2 MED1 PRTN3 MSC JAZF1 NECTIN2 RPS21 NME2 PHEX CLCA4 GYPC DERL3 LARGE2 LILRB2 NDN GCNT1 RASGRP1 ING2 VIPR1 TCF19 TMX1 POLR2B OR1S2 FPR3 TSHR TYROBP SLC7A9 CENPF KAT8 TLR2 NPR1 SLC18A3 TGFB1 MED16 PIGZ PURB TAS2R5 PCDHB2 NOTCH1 SNU13 DRD5 RPS6KA5 PRKG1 NUDT2 GUCY2F ELOA HIF1A SYT1 PPARG ZNF638 FOXO1 SMARCC2 NFATC4 SERPINF1 GABRA2 NR2F6 FBXW7 TERF1 DNAJB6 OR10A2 TSNAX EVPL PROC GUCY2D GAD1

Column: 41598_2018_25357_MOESM4_ESM.xlsx-Pathway_database-Unnamed_389
Caption: we queried the induced DE genes in the MSigDB database32. Nine of the top 1**5**  Supplementary table 5
Genes (79): PCDHB3 TK1 DFFA NOTCH2 IL1RAP GABRA3 NUP62 SMARCD1 GAL3ST1 HAND2 LILRB3 TAC1 TSPAN32 PRKG2 RPS23 VIPR2 CRIM1 TERF2 NOD2 MTX2 TAS2R7 OR10A3 INHA GYPE HIRA MSL3 NPR3 KCNH1 KIF5B PROS1 PIM1 NIN RPL4 GCNT3 MST1R FOXO3 SLC8A1 MAPT TNF SFN FES RAD50 RAD23A KAT5 NR3C1 POLR2C GUCY2F SUB1 SMURF1 ELOA2 TCF25 GYS2 MAP3K10 NDUFA13 PHKA2 CLCN1 UNC5A MED17 TGFB2 PPARGC1A SLC19A1 RAB7A UQCRC1 TFAP2C FPR1 DNAJB9 TMX1 OR2A1 DSC1 GYPC GUCY2D NFE2 RASGRP2 EXO1 RREB1 CEP250 PRKAA2 MED12 FRS2

Column: 41598_2018_25357_MOESM4_ESM.xlsx-Pathway_database-Unnamed_390
Caption: we queried the induced DE genes in the MSigDB database32. Nine of the top 1**5**  Supplementary table 5
Genes (80): PPARGC1B PIM2 FOXO4 EXOSC2 OR2A12 FSHR MAP3K3 TFAP4 PTAFR RAD23B SNRK TNFAIP8 TERF2IP UQCRH MXI1 NFE2L1 FPR2 TUSC2 UNC5B H1-7 TAOK2 GABRA4 SLC8A2 TAS2R8 PICK1 DSC3 IL1RN PRKAB2 SFRP1 INHBA RAD51 NLRP5 CSF1R MED13 PTCH1 RCOR1 RAC1 MED24 MAST2 OPA1 DFFB PCDHB4 HAND1 GALNT1 GYS2 KCNIP2 HBEGF SMARCE1 NDUFS3 LILRB5 MSTN RPS24 WNT1 SLC1A1 CLCN3 KLHL2 HIVEP3 GUCY2F RPL41 THY1 HAS1 NOTCH2 PRKX MTERF1 KATNB1 NR0B1 FGR TNF GCNT4 NR3C2 OR10A4 SUDS3 DNAJC1 TCF3 CEP290 TCERG1 POLR2D RSF1 NOTCH4 TK2

Column: 41598_2018_25357_MOESM4_ESM.xlsx-Pathway_database-Unnamed_391
Caption: we queried the induced DE genes in the MSigDB database32. Nine of the top 1**5**  Supplementary table 5
Genes (79): SFRP4 MED30 XPO6 RPL5 GYPB FKBP4 PIGA RHOA FPR3 CLCN5 CSF2RA RUNX1 IL2 MED14 TARBP2 SMC1A RPS25 DSCAM LPAR2 RAD50 MAP3K5 DNAJC19 HLF KCNA1 NFE2L2 NR5A1 HAS2 SUPV3L1 TLK1 TERT GABRA5 PINK1 TCF4 SLC1A2 NOC4L HAND2 OPHN1 NR4A3 RAE1 POLR2E OR10A5 H1-7 MTCH1 UNC5C INTS1 RACGAP1 OR2A14 MCM7 GALNT2 KCNN3 PPIE WNT10A SLC8A3 KNG1 DGKA PTEN NF1 PTK2B FOXP3 GGCX TIA1 TAS2R9 SOCS1 PCDHB5 TNFRSF10D TCF12 MTF1 TXN NOTCH4 HCCS TNFAIP8 CEP41 TFCP2 NOX4 FUT1 EXOSC3 PRKACA MYBBP1A MACROH2A1

Column: 41598_2018_25357_MOESM4_ESM.xlsx-Pathway_database-Unnamed_392
Caption: we queried the induced DE genes in the MSigDB database32. Nine of the top 1**5**  Supplementary table 5
Genes (79): TLK2 DGKK UNC5D HBEGF TNFRSF18 RALY TFDP1 DST CSF2RB HMGA1 NRDC KCNQ2 PIGB GYPC GABRA6 HCK WNT10B ZACN OR2A2 MAP3K7 GALNT6 KCNA2 FKBP5 MED17 TCF7 SLC1A3 RUNX2 MYH10 PKN1 KPNA1 SLC9A1 MDFI HAS3 INTS10 PTX3 TEX12 PCDHB6 RPL6 RHOB RAET1E FRK IL2RA SFRP5 RAD51 FRS2 PQBP1 TCF15 OR10A6 NRP1 CLCNKA NPHP3 MUL1 NFE2L3 SURF6 FYRD1 SPRR1A MACROH2A1 RPS26 NOL3 OPTN DNASE2 NF2 FUT7 MYO18A PTHLH MXD4 SMC3 MACROH2A2 PRKACB MED4 NPAS2 EXOSC7 LPAR3 GHRL TBXA2R TNFRSF10D POLR2F UBB CEP57

Column: 41598_2018_25357_MOESM4_ESM.xlsx-Pathway_database-Unnamed_393
Caption: we queried the induced DE genes in the MSigDB database32. Nine of the top 1**5**  Supplementary table 5
Genes (77): SPRR1B HMGA2 RAC1 CSF3R OR2A25 DTNBP1 HCCS RAD51AP1 MED20 FUS EZH2 SLC9A2 GALNT7 SLC1A4 NPM1 PTK2B PRDM1 CEP63 PIGC SUZ12 RHOG MFN2 RAF1 MACROH2A2 SFTPD PKN2 IL2RB TFDP1 KIAA1217 KCNA3 HBEGF TGFB1 INTS12 DNER OR10A7 TCF7L2 NRP1 MYH6 UNC119 RUVBL1 NRP2 GABRB1 FKBP6 NOL4 POLR2G TNFRSF18 GHSR GYPE PRKACG FXYD1 VASP PCDHB9 KPNA2 TFPI NFKB1 HCLS1 MDFIC RPL7 ZFYVE16 NFIC TEK FSHR TNFRSF25 MYBBP1A OTX2 RANBP2 SMC4 CLCNKB MAPK1 WNT11 MX1 HADHB LPAR4 TIAL1 TNIK DIABLO TCF19

Column: 41598_2018_25357_MOESM4_ESM.xlsx-Pathway_database-Unnamed_394
Caption: we queried the induced DE genes in the MSigDB database32. Nine of the top 1**5**  Supplementary table 5
Genes (74): TINF2 PKN3 DYSF LRP6 ODAM NFIL3 SLC9A3 KCNA4 MYH7 SMG6 WNT16 TFR2 TGFBR1 KPNA3 MED21 PTN SLC1A5 MIB2 GLCE PIGF SYMPK CSPG4 FUT1 NFKBIE CLDN1 PRKAG2 RXRA F2 SGCA RANGAP1 OR10AD1 HCAR3 POLR2I TGIF1 OR2A4 GABRB2 FXYD3 HADHB FXR1 RAD1 PARD3 SRP72 NR0B1 FKBP9 NOL6 HDAC4 TCFL5 MDM2 IL2RG HAUS2 TNFRSF6B HCK DIRAS3 TNK2 KIRREL3 PDC TCF25 HAS1 RPL7A DNM1L RAD51B UTS2 INTS2 WASL MYC SCG3 HMGB1 GCK TLR2 TNFRSF25 NRXN1 RAP1A MAPT PRDX3

Column: 41598_2018_25357_MOESM4_ESM.xlsx-Pathway_database-Unnamed_395
Caption: we queried the induced DE genes in the MSigDB database32. Nine of the top 1**5**  Supplementary table 5
Genes (75): HCN2 TNFRSF8 TCF7 HCCS MYD88 TAF1 NFIX KPNA4 RAD51C GABRB3 GCNT1 MYCN OR10AG1 MDM4 MED23 KL MYH9 TGFBR2 PTPRC PLAT NFKBIL1 HDAC5 SLC1A6 DOLPP1 SNAP23 GLMN CES2 FYB1 TK2 CLDN10 TGFB1 SLC9A4 WNT2 NOL8 POLR2J RB1 SELL MIER1 TMX1 PRKD1 NRXN3 PREB THRAP3 RPL8 TNFRSF6B TP53RK HAS2 SGCB HCLS1 VIPR1 MARK4 RAD17 PIGG EBI3 PDE6A IL3 INTS3 SRPK1 OR2A42 KCNA5 LTB4R F2R PARD6B FXYD5 RYBP FMOD WNT1 DLC1 FUT7 NR0B2 ONECUT2 TEAD4 HAUS2 CSPG5 RAP1B

Column: 41598_2018_25357_MOESM4_ESM.xlsx-Pathway_database-Unnamed_396
Caption: we queried the induced DE genes in the MSigDB database32. Nine of the top 1**5**  Supplementary table 5
Genes (77): INTS4 HCRTR1 CETN1 RBBP5 TIE1 PIGH POLR2K CLDN11 KLF10 SLC9A5 TRIB1 TCF7L2 TNF GLRX2 RAD21 WNT10B SLC20A2 RPL9 PDE6B SELP NR1D2 TGFB2 NOLC1 KCNA6 NR1H2 OR2A5 PARP4 GABRD VIPR2 HDAC4 MYL6 TAF10 HAS3 DOP1A SAP18 HMGB2 HCLS1 HDAC7 OSTF1 SGCD NTRK1 SNAP29 PYY TNFRSF8 FAF1 NFKB1 TFAM MINK1 KPNA5 NFX1 MATK MED26 RAP1GAP PRKAR1A TP53 FNTA WNT2B TNFRSF9 PSAP FXYD6 CTDNEP1 TIAL1 MECP2 SRPK2 DLG4 PLK3 OR10C1 RAD51D HCCS IL3RA FXYD1 LTB4R2 EBP MYEF2 GCNT3 FZR1 MYO6

Column: 41598_2018_25357_MOESM4_ESM.xlsx-Pathway_database-Unnamed_397
Caption: we queried the induced DE genes in the MSigDB database32. Nine of the top 1**5**  Supplementary table 5
Genes (77): SLC9A6 OR2A7 PLK4 HDAC9 MKNK1 TMF1 PRKCG MYL6B SCAP DOP1B TNFSF10 SERPINA1 TUBA1A HCRTR2 TLR10 PAWR CLDN12 RAD52 HBEGF NAA15 POLR2L CCN4 NOM1 G3BP1 IL5 MAVS LTBP2 OPCML QSOX1 KPNA6 CETN3 SGCE TCFL5 RBM14 TNFAIP8 TAF11 HDAC1 SLC22A1 ECEL1 OTX2 KLF4 GLYCTK FZD10 DLL4 TNFRSF9 TRIB2 GABRE SOD1 SSH1 MED27 NFKB2 TFAP2A THBD MYF5 OR10G2 HCLS1 YWHAB GCNT4 FANCA FNTB CTLA4 NR1I2 MED1 INTS5 NR1H2 PDE6C HNF1A HDAC5 RAP1GAP2 FXYD3 PTDSS1 RPN1 PIGK WNT3 RAD23A NKRF KCNB2

Column: 41598_2018_25357_MOESM4_ESM.xlsx-Pathway_database-Unnamed_398
Caption: we queried the induced DE genes in the MSigDB database32. Nine of the top 1**5**  Supplementary table 5
Genes (76): HNF1B RACGAP1 NR6A1 SLC22A13 TMEM11 TNFRSF10D CTNNA3 DMPK EDA NR1I2 OPN1LW TEAD4 PLOD2 SORBS1 GMFB HFE TRIM27 TFAP2B GABPA CCN5 WNT3A TNF GABRG2 THY1 NAA16 SGCG RBM39 PRKCQ OR2AE1 RPS10 TNFSF10 NKX2-5 TAF12 MYO1E IL5RA PIGO KCNC1 PAPSS1 FANCC HCAR3 SLC9A7 DPM1 RAD54B FOXP3 TNFSF12 FZD2 KPNB1 MED6 MED12 NOP10 PTDSS2 MBL2 HDAC7 HELLS RAD23B MYF6 CFL1 OR10G3 KLK5 SERPINB2 MKNK2 TUBA4A HDAC10 POLR3C SSH2 FXYD5 GGCX RAPGEF3 CLDN14 PDE6D PAX2 LY6E HDAC1 INTS6 NFKBIB SCRT1

Column: 41598_2018_25357_MOESM4_ESM.xlsx-Pathway_database-Unnamed_399
Caption: we queried the induced DE genes in the MSigDB database32. Nine of the top 1**5**  Supplementary table 5
Genes (75): SERPINC1 MOAP1 HNF4A TFAP2C SORBS3 RAF1 NFRKB TFAP2A LY96 TMPRSS3 RBPJ OR10G4 SIGIRR TUBB NLK CTNNB1 HES1 TRIO HCN2 TNFRSF1A FXYD6 GABRQ MC4R MYO6 PTEN HDAC10 POLR3G NOP14 OPN1MW FANCG IL6 PRPF6 KRT18 FRK PAPSS2 KCNC3 DNM1L RAPGEF4 CHAF1B TNFRSF10A GABPB2 WNT4 TAF13 HDAC11 RAG1 PIGS PAX3 HLA-DRB4 DPM2 ST3GAL6 OR2AG1 CCN6 KLK7 HDAC9 EDNRA NR2C2 RPS11 PLOD3 GHRL GMFG MED7 SLC22A14 FZD3 RAD50 TNFSF12 TNFRSF18 CLDN15 INTS7 PDE6G MED13 NAMPT SHH SLC9A8 TNFSF14 NRG1

Column: 41598_2018_25357_MOESM4_ESM.xlsx-Pathway_database-Unnamed_400
Caption: we queried the induced DE genes in the MSigDB database32. Nine of the top 1**5**  Supplementary table 5
Genes (76): TUBB4A MED14 FARS2 OR2AK2 TNFSF14 RASGRP1 TAF2 FZD10 PAX1 MYO9B SLC9A9 NRIP1 HDAC11 SERPINE1 FURIN HESX1 RCC1 PAX7 OPN4 DOCK1 RAD51 GADD45A MEIS2 IL6R FZD4 KCNC4 HES1 EDNRB CUZD1 HLA-DRB5 SIN3A SPTA1 RAPGEF3 HNF4G RPS12 TFAP4 KLK8 TRNT1 PMVK LASP1 RPS27 NR2F2 SLIT1 INTS8 RBP2 HDAC2 POLR3H MRAS TNFRSF10C WNT5A TFAP2B HCRTR1 MCTS1 CHAT MYOD1 OR10G7 MADD NOP2 TNFRSF25 GPAA1 PSMG4 TNP1 NLRP12 PDE6H PIGT TMPRSS6 SLC22A2 NAP1L1 GHSR NFX1 STAT1 DPM3 CLDN16 RB1 TNFSF15 GABRR1

Column: 41598_2018_25357_MOESM4_ESM.xlsx-Pathway_database-Unnamed_401
Caption: we queried the induced DE genes in the MSigDB database32. Nine of the top 1**5**  Supplementary table 5
Genes (76): MTCH1 PCBP4 SLCO1A2 PTF1A RARRES1 TNFRSF6B GRK1 SERPINF2 FASTK NR5A1 NFYA SPTBN4 FZD5 RDH11 LCAT RASGRP2 CLDN17 TUBB4B PIGU INTS9 HCRTR2 KRT1 SLIT2 MDFIC TNFRSF10D POFUT1 RAD51B NAGPA PDE7B FUT1 CHCHD3 MED17 TP53 HESX1 DSE TFCP2 OR2B11 TMSB4Y SLC22A3 KCND3 GABRR2 MAGI1 MEN1 IL6ST STK10 GLCE WNT8B TNFSF18 RELA EEA1 POLR3K WNT6 NOP56 OR10G8 RBM5 HNRNPM CX3CL1 NSD1 NLRP3 MZF1 HDAC3 OPRD1 NCBP1 RPS27A TFAP2C TAF4 HDAC2 PAX3 SIRT1 TNFSF15 HEY1 GATA1 FZD2 DOK1 RPS17 HNRNPA0

Column: 41598_2018_25357_MOESM4_ESM.xlsx-Pathway_database-Unnamed_402
Caption: we queried the induced DE genes in the MSigDB database32. Nine of the top 1**5**  Supplementary table 5
Genes (75): TNN RAD51C IPO5 CLDN18 CHM NR6A1 SLIT3 HASPIN IL7 STK11 WNT7A HDAC4 TAF5 NAA15 NFYB OPRK1 DST RASGRP3 MED20 HDAC3 PYCARD FZD3 MED1 SLCO1B1 XCL1 PIGV KRT10 KCNE1 OR10G9 NOP58 FZD6 RPS19 NAPA PCSK9 TNFRSF8 PAX4 SLC22A6 TNFSF18 METAP1 FBL RORA TNFSF8 DOK2 SRGN TNFRSF14 PLAAT4 PGAM2 HFE POMGNT1 HOMER1 NCBP2 HEY1 RBM6 POLRMT TFAP4 MTNR1A TP63 SIRT2 REPIN1 POFUT3 NUAK2 HEY2 GATA2 NME1 MALT1 SERPING1 CX3CR1 EFNA1 GAL3ST1 TFDP1 TSSK2 HNRNPAB LDLR OR2B2 GLMN

Column: 41598_2018_25357_MOESM4_ESM.xlsx-Pathway_database-Unnamed_403
Caption: we queried the induced DE genes in the MSigDB database32. Nine of the top 1**5**  Supplementary table 5
Genes (77): RETSAT HEY2 PYDC1 PI4KA TGFB1 YWHAG TAF6 TP73 TNFRSF9 SSH1 RASGRP4 SLCO1B3 OPRM1 NUP62 HLA-DRB4 PAX5 SH2B1 EFNA3 HDAC5 MED21 WNT7B OR10H1 PIGY MID1IP1 TNFSF9 GATAD2A DPYSL2 TSSK3 TNFRSF18 OR2B3 CXADR FZD7 MAML1 PDCD1 NFYC NME2 NPM1 RPS2 KCNE5 HNRNPC DUT MED12 SIRT4 NRF1 MTNR1B CHMP1A TNFSF8 NAPG RPS28 LDLRAP1 POU1F1 TP53 GLRX2 SLC22A7 POMT1 KRT13 TFCP2 FBXL2 NCK1 HEYL IL7R HPN RXRA GAS1 HDAC4 NAA16 CLDN19 RAD52 STK16 FZD4 TUBG1 RBMS1 SMC3 FUT2 RBCK1 GSK3B IPO7

Column: 41598_2018_25357_MOESM4_ESM.xlsx-Pathway_database-Unnamed_404
Caption: we queried the induced DE genes in the MSigDB database32. Nine of the top 1**5**  Supplementary table 5
Genes (76): REXO4 SMR3A NANOG ITGA1 NIPSNAP2 RBX1 TGIF1 FZD5 SIRT5 PDCD2 GLYCTK SLC22A8 CHODL PITPNA TFDP1 WNT8B RAD54B HNRNPD TENM1 CXCR2 TNFSF9 TPP1 PIGZ POU2AF1 KRT14 PPARGC1A PAX6 HPS1 OR2B6 NPM2 TUBG2 SSH2 HDAC6 SLCO1C1 STK17A HEYL NCK2 OR10H2 SH2B2 NCBP2 HLA-DRB5 YWHAH TAF6L GSN FBXL4 CLDN2 TNFRSF1A NME5 RPS27 FZD8 MED13 HHEX MED23 TOP2A RBPJ MRTFB RBBP4 TSSK4 KCNE2 HDAC5 DYNC1I1 EFNA4 FUT4 NKRF MUL1 LGTN RAD17 TRAK1 NRG1 GCM1 OR1D2 TNFSF10 SACM1L INPPL1 DPYSL3 MAML2

Column: 41598_2018_25357_MOESM4_ESM.xlsx-Pathway_database-Unnamed_405
Caption: we queried the induced DE genes in the MSigDB database32. Nine of the top 1**5**  Supplementary table 5
Genes (76): SMR3B GEMIN2 OPA1 CXCR3 NCKIPSD POU2F2 SLC23A1 ITGA10 HDAC6 TNFRSF1B NR0B1 THRAP3 HIRA CHST10 OR1D5 HNRNPM TUBGCP2 MYD88 NOL3 CLDN20 FZD9 LIF MLLT6 MED26 OR2C1 NCBP1 NCOA6 RBBP7 RGS12 MED14 STAG3 OR10H3 GTPBP4 TSSK6 GMFB NKX2-5 SH2B3 PBX1 HDAC7 PDCD5 PPEF1 SLA2 RAD50 NRIP1 FZD6 STK17B IP6K2 TGFB1I1 TP53 EFNA5 DPYSL5 SAR1B RCHY1 HLF GHR TOP2A RAD54L HRH1 TAF7 PIM1 KRT15 SLCO2A1 WNT9A TRAPPC2 RPS3 FBXO11 ZYX KCNG2 FUT5 HNRNPF TRPV4 DYNC2H1 MAML3 TNFSF12 PITPNM1 RBPJL

Column: 41598_2018_25357_MOESM4_ESM.xlsx-Pathway_database-Unnamed_406
Caption: we queried the induced DE genes in the MSigDB database32. Nine of the top 1**5**  Supplementary table 5
Genes (75): TNFRSF25 TSPYL2 GMFG HLX CXCR4 SC5D REL EFNB1 CHST2 NSL1 OR10H4 GHSR CLDN22 FBXO2 WHR1 POU2F3 KCNH1 NCR1 TNFSF14 OR1E2 TIAL1 GYPC GEMIN4 OR2C3 SLC2A4RG PIM2 PLCE1 KRT16 NECAP2 MAP3K7 PPEF2 RPS3A HDAC7 NKX2-8 TTK SLCO2B1 SHC1 NOTCH1 OPRM1 HMGCR TGIF1 HOMER1 TAF8 HNRNPH3 SNTB1 MED17 GABBR1 NCBP2 DRD1 STARD3 MMS19 WNT9B PDCD6 IRAK1 RBFOX2 TRERF1 NRL ITGA11 EBP LIN7A TUBGCP3 RAD9A RC3H2 FZD7 TP53AIP1 RPA1 HRH2 PBX3 RAD51 FUT6 HDAC8 TP53 SLC23A2 MYO6 MED27

Column: 41598_2018_25357_MOESM4_ESM.xlsx-Pathway_database-Unnamed_407
Caption: we queried the induced DE genes in the MSigDB database32. Nine of the top 1**5**  Supplementary table 5
Genes (76): HRH3 SMAD2 KCNH2 FBXO22 SLC24A1 DRD2 HNF1B CXCR5 SLCO3A1 ITGA2 MED21 GABBR2 HNRNPR STK3 STMN1 HPN ORC2 TAF9 TP53BP2 NKX3-2 NOTCH2 TRIM22 THRA HAT1 ECE2 CHST4 RPS29 PINK1 OR2C1 XCL1 POU4F1 PBX4 FUT7 REG1A RPS4Y1 RCAN1 MYO9B SNTB2 RPA2 NEFL NDFIP1 RELA NCOA6 FZD8 PPM1B KRT17 MNAT1 PLP1 TMF1 EFNB2 TP53AIP1 SIN3A HDAC9 OR2D2 MED6 TTN LMAN1 GPAA1 GJA1 TUBGCP5 IRAK2 OR10H5 HMGA2 HDAC8 NSD1 NSUN2 TNFSF15 UBB TNFRSF4 RAD9A SCARB1 CLDN23 RBBP8 MAPK14 PDCD7 GEMIN5

Column: 41598_2018_25357_MOESM4_ESM.xlsx-Pathway_database-Unnamed_408
Caption: we queried the induced DE genes in the MSigDB database32. Nine of the top 1**5**  Supplementary table 5
Genes (75): HPS1 STK36 OR2H2 TWF1 FBXO7 MED7 RECQL STX5 TNFSF18 DRD3 USH1C MNX1 POU4F2 SMAD3 NCOR1 OR10J1 NOTCH4 OR2D3 HELLS SNTG1 TNFRSF8 FUT8 LMAN2L TP63 REG1B NDFIP2 MAPK8IP2 SCP2 PKN1 HBS1L CHST5 CLDN3 TNF HMGB3 ITGA3 NF1 SIRPA RELA MED6 KRT19 HNRNPUL1 XCL2 FZD9 RPS5 SLCO4A1 OSGIN1 HS3ST3B1 CXCR6 TUBGCP6 SLC26A2 HDAC9 IRAK3 EFNB3 PPM1D KCNH4 NAE1 RICTOR TP53BP2 TAP2 TRIM27 HOXA11 NLRC3 GJA4 GEMIN6 THRAP3 GABRA1 RPA3 PDE1B ECH1 NUFIP1 PMP22 GRK1 PCDH18 RARB NUDT21

Column: 41598_2018_25357_MOESM4_ESM.xlsx-Pathway_database-Unnamed_409
Caption: we queried the induced DE genes in the MSigDB database32. Nine of the top 1**5**  Supplementary table 5
Genes (74): MRE11 HRH1 HCK SIRPG POU5F1 SNTG2 TNFRSF1A PCSK9 HOXA13 REG3A HERPUD1 TP73 RELB USH1G OR2S2 STK38 HNRNPDL TRIM28 HS6ST1 GEMIN7 NOX4 TPRA1 NFKBIE MARCO NDUFA13 ITGA5 PDIA2 TP63 TBP ECHS1 KCNJ1 FUT9 CHST6 PPM1G TNFSF8 OR2F1 NUP62 MIA3 RB1 GJA8 IRAG2 HASPIN RPA4 HMGCR OSM CLDN4 PKN2 SDC1 RILP NLRP3 TIAL1 SUN2 HELLS IRAK4 DRD4 SMAD4 TXK RPS6KB2 XCR1 EGF GABRA2 CYB561 NBN KRT2 FBXW2 PNOC MEIS2 SLCO4C1 TYMS SLC26A3 NUFIP1 RECQL4 GABBR1 RPS3

Column: 41598_2018_25357_MOESM4_ESM.xlsx-Pathway_database-Unnamed_410
Caption: we queried the induced DE genes in the MSigDB database32. Nine of the top 1**5**  Supplementary table 5
Genes (75): NUFIP2 POU6F2 MARK4 NDFIP1 TPD52L1 REPIN1 MIB2 LRP1B SUPT16H GABRA3 SOD1 OR3A1 PPM1M HCLS1 HTR1A CLDN5 RPAIN HRH2 USH2A RPS3A KCNJ14 HOXA4 HNF1B OR2F2 NDUFS3 STK38L CHUK SLC16A1 GEMIN8 NME2 TYK2 ORC2 TP73 PEA15 PDPN TNNI3 TMF1 TNP1 RIPK2 RBAK UBA52 GABBR2 POU3F4 PKN3 SGMS1 TSC22D3 FYB1 STEAP3 MEN1 GJB1 RERG HERPUD1 SLC28A1 GSK3B ITGA8 IRF1 EGFR FBXW7 NEUROD2 NFKBIL1 OTUD7B SMARCA1 RECQL5 HOXC5 OR10J5 CYBB TCOF1 KRT31 RPS9 HES6 ECI2 TRHR DRD5 NPHP3 MRPL12

Column: 41598_2018_25357_MOESM4_ESM.xlsx-Pathway_database-Unnamed_411
Caption: we queried the induced DE genes in the MSigDB database32. Nine of the top 1**5**  Supplementary table 5
Genes (74): UBE2C HIF1A OR2G2 TYRO3 RELA TOP2A TPT1 NPM1 OR10K1 STK4 KRT32 REV1 SMARCA2 FZR1 ECSIT RHOG TP53 SLC16A3 GINS1 HDAC10 FEN1 PLAT TPD52L1 MAS1 HOXB13 OR3A2 ITGA9 PDX1 HES6 NDUFS4 TDG NUMA1 SUPT4H1 UTS2 GABRA4 LRP2 PPARA POU4F3 MIER1 SLC28A2 PHB1 HRH3 TWIST1 METAP1 IRF2 CYSLTR1 DRG2 KCNJ3 NMI RNF123 HOXC6 NEUROG1 SGMS2 MSTN HOXA1 TNFRSF1A RPF1 SPACA3 GSN NLGN1 PPME1 TRIM27 GABRA1 CLDN6 GJB2 CIAPIN1 RBBP8 PA2G4 HTR1B RPS4X RRBP1 TCIRG1 EIF2B1 NDFIP2

Column: 41598_2018_25357_MOESM4_ESM.xlsx-Pathway_database-Unnamed_412
Caption: we queried the induced DE genes in the MSigDB database32. Nine of the top 1**5**  Supplementary table 5
Genes (74): SGPL1 REV1 KRT34 NPPB RPS4Y1 TP63 PACSIN3 OR10K2 MID1IP1 NEK6 MRTFB SUV39H2 ITGAD TWIST2 KCNJ4 RPS27 NDUFA13 TRADD SAMD4A PPARD TF CLDN7 OSMR PF4 HOXA10 HOXD13 TPT1 OASL GJD3 NLRP12 PAIP2 OR2G3 SLC29A1 EDEM1 PPP1CA FES DAB2 RNF138 RFC3 STRADA GIT2 HIPK2 SLC16A8 SMARCA5 HDAC11 TEP1 POU6F2 GTPBP4 RPL11 CIB1 ELMO1 GAD1 NOD2 TP53 PLK3 UAP1 MBIP MTF1 VIP HOXB5 GABRA2 TSHR HTR1D NFAT5 LRP3 GABRA5 HIF1A PHLDA2 IRF3 UBE2D1 SPG7 DTNA RBFOX2 HS3ST3B1

Column: 41598_2018_25357_MOESM4_ESM.xlsx-Pathway_database-Unnamed_413
Caption: we queried the induced DE genes in the MSigDB database32. Nine of the top 1**5**  Supplementary table 5
Genes (75): PPARD HTR1E PAIP2B RPL3 GLRA1 HS6ST1 ITGAE IRF4 TFRC RNF144B VWF SGPP1 SLC3A2 DTX1 HOXC11 UGP2 SMARCAL1 EMCN KCNJ5 NLRP3 TRADD PLK4 H4C16 NOTCH2 CLDN8 KRT5 PICK1 OXTR RFC3 TRAK1 PHGDH GABRA3 NF1 EEA1 MMS19 STRADB MC1R SYCP1 TFB2M SLC2A1 RPS5 GABRA6 GYG2 LRP8 OR10P1 TP73 HOXA13 HDAC6 GAL3ST1 NPR1 SARS2 CIDEA NFATC1 FEV TRAF3 MRTFB HPRT1 UBE2E1 PAIP2 OR2G6 PPARG TYRO3 OIP5 UBE2V1 NDUFS4 SPINK5 RFX1 TP53BP2 HIPK2 RPS4X GLE1 PPP1R17 MTIF2 DAD1 RBM14

Column: 41598_2018_25357_MOESM4_ESM.xlsx-Pathway_database-Unnamed_414
Caption: we queried the induced DE genes in the MSigDB database32. Nine of the top 1**5**  Supplementary table 5
Genes (75): TRAF3 IRF5 SGPP2 RUNX3 TP63 GABRA4 NFATC2 MTIF3 GALNT1 PAFAH1B1 EEF1A1 HGFAC P2RX1 PAIP2B GNA14 DUOX1 SPINT1 GABRB1 SCP2 RNF182 CLDN9 NMUR1 HOXC13 RFX2 LRPAP1 HOXA9 UNC5C UBN1 TRAK1 PPP2CA RINT1 MLLT6 H4C16 ADGRE1 PPP1R12B RPS6 UHMK1 RBPJ CIDEB PITPNM1 SLC7A10 DAG1 HMGA1 NR0B1 PATZ1 SMARCB1 KCNJ6 NF2 PLOD2 TFIP11 TPR FGR STUB1 TRAF7 UBE2I PPARGC1A ITGAM SYCP3 RPL35 OR2H1 GYPC MC2R NEK11 WAS GLI3 HTR1A MNAT1 OR10Q1 NOTCH4 HSBP1 HTR1F SLC2A2 TRIM24 KRT6A PIK3R2

Column: 41598_2018_25357_MOESM4_ESM.xlsx-Pathway_database-Unnamed_415
Caption: we queried the induced DE genes in the MSigDB database32. Nine of the top 1**5**  Supplementary table 5
Genes (72): HOXB1 HIPK3 HTR2A THAP2 CIDEC HOXD13 GALNT2 WEE1 SPINT2 EEF1D MMS19 UBP1 KRT6B PLOD3 SIN3A NPAS2 NFAM1 RPS7 SLC30A3 GNAI1 XCL1 S100A11 NEK6 HTR1B SLC7A11 PIM1 PITX2 GLIS1 PPARGC1B TRAIP MC3R GABRA5 ENDOU RFX3 HSF2 NR0B2 SDF2 GYS2 OR10R2 PALLD CLEC10A MTRF1 SUMO1 TRAPPC2 RELA HMGA1 TRAF7 MRPL12 NMUR2 RIPK2 RNF220 SYNE1 DUOX2 TRIM27 ULK1 P2RX5 FNTA VIPR1 OR2J3 PAWR TP73 PPP2CB SMARCC1 KCNJ8 LRPPRC RPL36 GABRB2 DCBLD2 ITGAX HMGB2 IRF6 NFATC3

Column: 41598_2018_25357_MOESM4_ESM.xlsx-Pathway_database-Unnamed_416
Caption: we queried the induced DE genes in the MSigDB database32. Nine of the top 1**5**  Supplementary table 5
Genes (73): DUSP10 GNAS NF1 MST1R HPCAL4 REST PAX7 PITX3 ENG GLIS2 RPS8 GALNT6 CISD1 DCLK1 KCNK1 HTR1D GABRA6 HOXB13 HMGB2 XCR1 KRT83 PMVK RNF7 TAF1 MXD4 SLC7A5 EGFR NPM1 TRERF1 CLEC1A TRIAP1 S100B HSF2BP RPP30 P2RX6 HMGCR HAT1 SMARCC2 OR10S1 SPN MC4R USP14 HMGA1 RLF SLC33A1 WRAP53 PLAGL1 NR1H2 UBTF PAM THRAP3 VIPR2 ITGB3 TRAIP SEPSECS TAF6L OR2K2 SIN3B RNF25 TRIM28 PRG3 NNT TPD52L1 LTBP2 MNAT1 FNTB NFATC2 GABRB3 HTR2B PPP2R1A PAX8 IRF7 NFATC4

Column: 41598_2018_25357_MOESM4_ESM.xlsx-Pathway_database-Unnamed_417
Caption: we queried the induced DE genes in the MSigDB database32. Nine of the top 1**5**  Supplementary table 5
Genes (73): FOS SERP1 PCBP4 PNP HMGN1 KCNK6 LYST VLDLR TRIM29 PBX1 SRGN PPP2R2A SMARCD1 RPP38 NR1I2 SLC7A6 NF2 HMGCR HOXB2 SLC10A1 XRN2 GALNT7 HBS1L XPO1 MYBBP1A GLIS3 DCT RNF11 NOP58 P2RX7 NFE2 ENOX2 PKD2 NLRC4 MNX1 VRK1 TRIM22 GNRHR HTR3A HRAS RNF34 OR10T2 GABRB1 RFX3 TAOK3 PLG GABRD MC5R PROK2 KRT85 HTR1E S1PR2 TPT1 HSF4 NR0B1 TIMM23 SLC34A2 RPA1 MSTN TSPO UHRF1 HPS4 CLEC1B TAMM41 OR2L13 PARP1 PQBP1 IRF8 EGLN1 ITGB4 TRIAP1 DUSP16 CKAP5

Column: 41598_2018_25357_MOESM4_ESM.xlsx-Pathway_database-Unnamed_418
Caption: we queried the induced DE genes in the MSigDB database32. Nine of the top 1**5**  Supplementary table 5
Genes (73): GABRE M6PR CLEC2B CRIPTO MCHR1 TRIM27 PRPH2 GCNT1 OR2L2 SLC10A2 DDOST SSPN YWHAG POFUT1 S1PR3 XCR1 MTCH1 HNRNPA0 OR10V1 HTR1F NR0B2 HMGN1 HTR3B HSD17B3 P2RY1 FOSB SLC7A7 HPSE SLC35B1 ENPEP HCK RPS9 HSPA1B NLRP12 TAOK2 TRIP11 SMARCD2 KRT9 TIMM44 NFAM1 PCGF6 NOX1 RNF4 GLRX2 UTF1 PPP2R3A PMAIP1 MYC TXNDC5 MRE11 TSPO KCNMA1 PARVG PLAC1 NR6A1 NFE2L1 VRK2 CKMT1A HOXC11 DUSP2 EHD4 TRADD RPP40 PRDM1 SFTPD RGMB RPAIN IRF9 GABRB2 YWHAE ITGB6 GOLM1 PBX3

Column: 41598_2018_25357_MOESM4_ESM.xlsx-Pathway_database-Unnamed_419
Caption: we queried the induced DE genes in the MSigDB database32. Nine of the top 1**5**  Supplementary table 5
Genes (72): GP1BA FOSL1 SST POMGNT1 RIPPLY1 TXNDC5 NPC1 GABRB3 NME1 TESK2 PLCE1 NR1D2 TXNL1 P2RY11 RIDA HNRNPA1 NFATC1 PRR4 OR2L3 PRDM4 CKMT2 ITGB7 KCNMB2 MUL1 TRAF3 MDFI RORB PDCD4 GCNT3 SGMS1 RNF41 HTR2A TIMM50 DDR1 PCDH15 RPS6KA5 IRS1 PML VEZF1 TRIM28 SMARCD3 YWHAG XPR1 SLC39A1 GMEB1 NRG1 MRPL12 ENPP2 GABRG2 HOXC6 EHHADH HCLS1 DUSP22 WNK1 CLEC2D MALT1 HTATIP2 TRIP13 RPSA SLC25A1 SLC7A8 PPP2R3B YWHAH MYCN NFE2L2 KRTAP5-9 PBX4 HNRNPA0 RPS19 SCG2 HTR4 OR10W1

Column: 41598_2018_25357_MOESM4_ESM.xlsx-Pathway_database-Unnamed_420
Caption: we queried the induced DE genes in the MSigDB database32. Nine of the top 1**5**  Supplementary table 5
Genes (72): NME2 MX1 ZW10 L1CAM IRS2 KCNMB3 TOP1 MYF5 NLK POU4F1 DUSP4 P2RY2 GABRQ NRIP1 OR2L8 HTR2B PTGS1 RTN4RL1 OR10X1 PDS5B WNK2 GABRD SGMS2 UBE4B SCIN RPS19BP1 RPA1 PLG ZNF675 SMARCE1 TRAF7 POMT1 GMEB2 RNF14 TAC1 EIF2A NPC1L1 CLASP1 SLC39A7 HTR5A RNF6 VHL NR1H2 HDAC10 GCNT4 HOXD13 TRIP4 PCGF5 HTATSF1 HS3ST3B1 FOSL2 PREB MSTN TXNL1 HTT DDR2 MDFIC PCBD2 PTPA SLC25A17 HNRNPA1 NFE2L3 CLEC4A ITGB8 GP5 ENPP3 TGFB1 MAP1S HNRNPA2B1 SLC7A9 TSC22D3 TEP1

Column: 41598_2018_25357_MOESM4_ESM.xlsx-Pathway_database-Unnamed_421
Caption: we queried the induced DE genes in the MSigDB database32. Nine of the top 1**5**  Supplementary table 5
Genes (72): SIGIRR RPS27A CLASP2 HPCAL4 PTGS2 HDAC11 GABRR1 NME3 PRIM1 CLEC4M ENTPD1 NR1I2 OR2M2 SLC3A1 TOP2A NPC2 PCGF6 RPS7 PRKAR1A HUS1 MYC WNK3 UNC13B IVNS1ABP VPS4B ISG15 SERPINF1 GNAZ PCM1 PAX8 MERTK PPP2R5C TERF2 NHERF4 GABRE FOXD3 TWIST1 GP6 GEMIN5 DDX19B UBE4B ZWILCH HTR3A RNF4 OR10Z1 HS3ST5 NLRC3 SLC8A1 IER3 NSD1 HNRNPC NFIC HTR6 RTN4RL2 MTF1 DUSP6 TRAIP TAC3 POU6F2 MAPK8IP1 TGFBR1 PLOD1 PPARGC1A LAMA2 SNAI2 RPA2 MYF6 EIF2AK3 TRPS1 KCNMB4 SLC25A20 HNRNPA2B1
